Gene lists read by software from the paper's tables and supplementary files (Rummagene). Names were converted to human gene symbols, whatever the organism studied; row order is not kept.

Genes (6): CXCL1, ICAM1, CCL2, GAPDH, NOX4, PTGS2
Column: antioxidants-09-01271.nxml--Gene

Paper: PMC7765028
